Paper: PMC9414020
Gene lists read by software from the paper's tables and supplementary files (Rummagene). Names were converted to human gene symbols, whatever the organism studied; row order is not kept.

Column: jcav13p3022.nxml--Types_of_S100_proteins
Caption: S**1**  Up- or downregulation and effects of S100 proteins in different subtype of gliomasS100A4Malignant gliomasMedulloblastomaGlioblastomaS100A6EpendymomaS100A8GliomaS100A9S100A8 and S100A9S100BAstrocytomaS100PS100A13S100A11
Genes (8): S100A11 S100A13 S100A4 S100A6 S100A8 S100A9 S100B S100P
